Paper: PMC12020276
Source: Rummagene, which extracts columns of genes from supplementary tables. Genes are given as human symbols even where the study used another organism, and not in the table's order.

Column: 12885_2025_14157_MOESM1_ESM.pdf-0-Antibody
Genes (13): RB1 BCL2 DLL3 NCAM1 NKX3-1 ASCL1 YAP1 NEUROD1 POU2F3 GATA3 INSM1 TTF1 HNF4A
